Paper: PMC5833432
Source: Rummagene, which extracts columns of genes from supplementary tables. Genes are given as human symbols even where the study used another organism, and not in the table's order.

Column: 41419_2017_Article_62.nxml--Target_structure
Caption: already have a considerable arsenal of kinase inhibitors for use in paediatric oncology (Table **4**)  Kinases and their inhibitors in select paediatric tumoursPI3K/mTORMEKBRAFALKSMOPARP1AURKAFGFRTarget multikinase inhibitorMultikinase inhibitor
Genes (6): PARP1, BRAF, ALK, SMO, MAP2K7, AURKA
